Paper: PMC8047476
Gene lists read by software from the paper's tables and supplementary files (Rummagene). Names were converted to human gene symbols, whatever the organism studied; row order is not kept.

Column: fmolb-08-662047.nxml--Gene
Caption: but are by themselves not strong enough to confer disease (O’Rielly et al., 2019) (**Table 1**)  Genetic associations in PsAIL12BIL23RIL23ASTAT3TYK2TRAF3IP2IL2/IL21TNIP1RELFBXL19IRAKKIR2DL2KIR2DS2TLR2MICAMICBHLA-B*08HLA-B*27HLA-B*38HLA-B*39COL10A1mRNA-146aCOL6A5COL8A1
Genes (18): COL10A1 COL6A5 COL8A1 FBXL19 IL12B IL23A IL23R IRAK1 KIR2DL2 KIR2DS2 MICA MICB REL STAT3 TLR2 TNIP1 TRAF3IP2 TYK2
